Paper: PMC12332033
Source: Rummagene, which extracts columns of genes from supplementary tables. Genes are given as human symbols even where the study used another organism, and not in the table's order.

Column: 41467_2025_62101_MOESM3_ESM.xlsx-Table_3-Unnamed_4; 41467_2025_62101_MOESM3_ESM.xlsx-Table_3-Unnamed_5; 41467_2025_62101_MOESM6_ESM.xlsx-Figure_8a-Unnamed_0; 41467_2025_62101_MOESM6_ESM.xlsx-Figure_8b-CONTROL
Genes (6): CFH, COLEC11, C6, C5, C7, C2

Column: 41467_2025_62101_MOESM3_ESM.xlsx-Table_5-Unnamed_1; 41467_2025_62101_MOESM3_ESM.xlsx-Table_11-Unnamed_2
Genes (89): TFPI, F9, CFB, SIGLEC9, VWF, VTN, C5, CLEC7A, MASP1, SERPINA4, CLEC4M, F2, ELANE, PROC, SIGLEC6, C6, KLK7, MBL2, CD207, KLK4, CFD, C1R, C1QBP, C9, CLU, FCN2, C2, SERPINC1, CALR, PF4, KLK5, F10, CD209, KLK14, PLG, APCS, KNG1, SERPINA5, SERPINF2, SERPINE1, KLK8, SERPINA6, SERPINF1, FGG, MRC2, SERPIND1, CFP, SIGLEC7, C7, SERPING1, PLAU, KLKB1, F7, SERPINA7, CFHR5, SERPINA1, SIGLEC14, CFI, MRC1, AGT, F11, SERPINE2, KLK6, COLEC12, KLK11, CD55, SERPINA10, KLK12, CD177, FCN1, COLEC11, PROS1, PLAT, F3, F5, FCN3, KLK13, A2M, CRP, CFH, SERPINA3, CLEC1B, CD93, CD59, CPB2, PRTN3, PLAUR, C3, GP1BA

Column: 41467_2025_62101_MOESM3_ESM.xlsx-Table_9-Unnamed_3
Genes (7): C2, CFH, C7, COLEC11, C5, C6, C3

Column: 41467_2025_62101_MOESM3_ESM.xlsx-Table_13-Unnamed_5
Genes (1219): KIR2DL4, JAG1, LIFR, FUT3, IL37, CCL19, SFRP1, CFB, KLK12, TNFRSF6B, PROS1, APP, NTRK2, LEPR, TKT, CLEC1B, SEMA5A, C3, IMPDH2, CXCL6, JAM2, PCSK9, LRRK2, FLT4, FGF6, GZMA, FGFR3, PRKCB, CD226, IL9, LY86, MAPK3, FYN, NID1, MSLN, CSF3, VEGFD, ABL2, SEMA3A, CTSB, VIP, LGALS3, RPS27A, IL18R1, ADAMTS15, TNFRSF14, IGFBP5, CASP2, CD47, EFNB1, LCORL, IL17RC, EIF5, F2, PAPPA, FGF8, PRL, CLEC4M, CD55, PIM1, SERPINA7, GAPDH, MATK, SEMA6A, NAPA, GPNMB, ENTPD1, TEK, IL36B, GPC2, IL36A, PDE1A, TNFRSF11B, GDF11, SNAP25, TNFAIP6, SPOCK2, MUC1, LTA4H, MAP2K1, FGF12, IL7R, UBE2N, IL17A, SFN, SLITRK5, NME2, CBX5, JAML, EPHB2, LDHB, CD40LG, POMC, ERAP1, IL2RG, S100A12, PDGFC, CDKN1B, IL13, THBS4, FGF17, CCDC80, RBM39, ADAM12, RGMA, COL18A1, IL10RB, ADGRE2, TNC, PRKCQ, SHH, PDE2A, TIMP1, CD209, NOTCH3, ENTPD5, TNFRSF10B, SUMO3, CNTN1, NPPB, IMPDH1, PTPN2, BMPER, ANGPT1, RAD51, ATP5F1B, TGFB2, UCHL1, SOD1, MRC2, MRC1, TPT1, BCAR3, REN, FCGR1A, CFHR5, YWHAZ, PDK1, CD200, CA3, RAN, ADAMTS4, RSPO2, DKK4, PLA2G2A, ADM, METAP2, BMP10, UFM1, CASP3, CHST15, TNFRSF8, ESM1, EPHA5, LY9, CCL17, TGFBR3, IDS, CX3CL1, EGF, IL17F, MYBPC1, TPM4, CKAP2, SERPINF1, GDF2, CXCL1, STIP1, PLAU, SELE, ANXA5, CA6, PAFAH1B2, DYRK3, EPHB4, CD109, FCAR, PSME3, CCL26, SEMA6B, FGF9, CST4, AGR2, FGF19, LEP, STK17B, RNASEH1, CA13, IL17RA, LIN7B, KLK8, KIRREL3, PPID, LAYN, CD5L, MAPK9, NCK1, CLU, LRPAP1, EPB41, EREG, HGF, DKK1, TGFB3, FABP3, CTSS, SIGLEC6, CAMK1D, CDNF, JAK2, SLITRK1, DDC, ARG1, FCN1, SCARB2, CST7, MAPK12, DSCAM, CLC, LPO, IFNL2, ROBO2, TNFSF14, PPIE, SIGLEC1, FSTL3, IL2, PSMD7, BCL2A1, UBB, HBEGF, SMPDL3A, ADAMTS1, MAPK8, RARRES2, IFNGR1, UBE2G2, DPP7, MCL1, DYNLL1, ERBB3, PIAS4, CTSZ, IGFBP2, SHC1, LRRTM1, IL11, DDR1, AMH, DNAJB1, LRP1, CXCL11, NRP1, GRP, PDGFRA, CTSE, RPSA, ROBO3, TP53, ANP32B, MMP7, SPINT2, SOD3, CAST, HPGD, CLEC7A, SH2D1A, ERP29, KLKB1, KLK4, ENTPD3, TEC, SMOC1, ISG15, NME1, ACVR1B, CAMK2B, CRP, CDH5, HIBADH, L1CAM, PTEN, CPB2, PGAM1, HIF1A, BCL2L2, SELL, DLL1, EPHA1, PLXNB2, CD27, PGK1, SERPINC1, PGD, ACY1, PGLYRP1, TNFRSF11A, SERPINA3, HTRA2, DPT, BCL2, MYC, COMMD7, CCL20, VTN, CDH6, TNFSF12, PRKCZ, PCNA, SLC25A18, TFF2, IL4, FCER2, CD80, PLCG1, CCL18, FABP1, CCL23, TNFRSF12A, MAPT, DSG1, XCL1, AIF1, HSPA1A, IL22RA2, KNG1, CD63, FGF16, PROK1, CHI3L1, ESD, NOTCH1, CTSH, ROR1, CCN4, PTN, PI3, CD22, JAM3, P4HB, PDE7A, SOST, F9, NR3C1, GHR, SERPIND1, CLEC11A, MMP16, PIGR, HSP90AB1, INHBA, DIABLO, HMGN1, DNAJC19, PCSK7, PRTN3, PAK6, CCL3, EFNA3, YES1, ABL1, TOP1, HSPB1, APOB, RBP4, FCRL3, LYPD3, EPOR, FGF18, HDGFL2, INSR, TIE1, LTA, CHIT1, PDIA3, BTK, AKR7A2, KDR, HS6ST1, CD33, BID, MSN, FGF2, ALB, IL1R1, APOA1, SHBG, TFF1, KLK5, CD274, EGFR, TNFRSF17, AK1, NAGK, DBNL, NTF3, MMP14, PLA2G1B, LTF, PTGS2, IL34, CDH1, FETUB, HAT1, TNFSF4, PSPN, CSF1R, KYNU, IFNGR2, IBSP, ADGRG5, NACA, CSK, LMNB1, SLAMF6, H2AC25, TGM3, CRTAM, BCL2L1, MAPK11, PLG, PKM, LTBR, NXPH1, TNFRSF10A, NTRK3, C7, WNT7A, PPBP, SNCA, PRKCD, F10, PEBP1, PA2G4, ADIPOQ, RXFP1, CDH12, RGMB, YWHAQ, CNTF, LSAMP, RSPO4, MMP13, MFRP, ADAM9, FLRT3, AIP, TPSG1, DHH, SSRP1, FGF1, PRDX6, CYCS, TNFSF11, CD86, JAG2, GCKR, IGFBP7, PAK3, CAMKK1, AGER, BGN, BIRC5, S100A4, NCR1, FSTL1, PDE11A, SPARC, ANGPTL3, FGF7, PDE3A, RB1, CCL15, PLA2G5, ESAM, ITIH4, CD300C, CAPG, CCL25, PLA2G10, ALDOA, EDA, CD36, SPHK2, BCAN, AURKB, CCN6, LGALS8, CDH3, HAVCR2, CHST2, YWHAE, SERPINA6, PLXNC1, IL15RA, IL22, HRG, IL3RA, GP6, GRB2, F11, EFNA5, NCR2, PRSS27, LRRTM3, TNNT2, IDE, APOE, VEGFA, LCN2, CTF1, IL18RAP, MATN3, IL2RA, TMPRSS15, NEGR1, DSC3, ULBP1, POSTN, IL7, INS, PLAUR, IGF1R, UBE2L3, STAT1, SERPINA4, IL1B, ACP1, ANGPTL4, LYZ, GFRA2, CHL1, FGF4, ARPP19, SFTPD, EPHA2, IL16, MSR1, NTN4, LILRB2, PARK7, NTN1, GRK2, SPHK1, CCL8, TGFB1, DAPK2, HSD17B1, ESR1, MATN2, NCR3, CRISP3, TK1, PDE5A, MSTN, PF4, BCAM, CDON, UFC1, BMP1, PLA2G2E, IGFBP1, STUB1, SNX4, OCIAD1, STC1, CCL21, MMP1, GRAP2, EFNA4, EFNB2, HDAC8, ANXA6, RELT, TNFRSF13C, KPNB1, TNFRSF18, SELP, CSF3R, PTK6, F3, HHLA2, CST1, GFRA3, ERBB2, GREM1, PSMA1, FCGR2A, GSN, MAPK1, SEMA3E, ARSB, ICAM5, ENG, CCL11, IL6R, PAK5, CST2, CD84, CXCL5, TAGLN2, TNNI3, CHRDL1, MB, CAMK2A, BRF1, GSTP1, STAB2, CCL4L1, PLAT, IFNAR1, ANXA1, HAMP, DKKL1, TNFRSF9, THBS2, FER, CST5, FST, LCMT1, HINT1, IL18BP, PDPK1, TBK1, NR1D1, FGFR2, HNRNPAB, SOD2, KIR3DL2, RAC1, GPT, MBD4, PSMA2, UBC, GFAP, PRKACA, FLT3LG, CCL22, IL6ST, BSG, COLEC12, CDH2, FABP5, PLK1, XRCC6, EDAR, S100A9, KIR3DS1, LRP8, TIMP2, IL23R, SAA1, CALR, TNFSF15, ACE2, CCL14, DUSP3, KAT6A, GPD1, EPHA3, MICB, AGT, TPSB2, ADAMTS5, CD200R1, TF, PIANP, C1QBP, IGFBP6, PDE9A, SPON1, MAP2K2, CNTN2, PRDX5, GP1BA, LGALS3BP, IL1RAP, STAT6, CTSV, CA10, TGFBR2, TACSTD2, MMP10, LDLR, MED1, MDM2, CST6, LMAN2, PFDN5, PTH, CRYZL1, HJV, TPM2, MASP1, CNTN4, IL24, CRIPTO, IL12RB2, LCK, IL36R, WFIKKN2, METAP1, IL10RA, CD163, BAD, NMT1, CMPK1, AZU1, SPINT1, IL1RN, ZAP70, IL6, CDC37, KLK11, KLK7, IL1A, KLRK1, TBP, ETHE1, AFM, CXCL16, TNFSF13B, COLEC11, PYY, IL3, EFNB3, EFNA2, KREMEN2, IL20, FRZB, PPY, CFP, EPS15L1, EIF4G2, FAM107A, CLIC1, ECE1, MMP8, ASAH2, PROC, IGFBP3, GPC3, CHKB, CD38, FOLH1, PRSS1, ADAMTS13, SMAD3, AMN, TNNI2, SIGLEC7, PPA1, EPHB6, S100A7, DDR2, MST1R, GH1, SORCS2, ACP5, HMGB1, CCL27, USP25, HPX, KLK14, HAPLN1, CCL7, CD70, CTSD, IRF1, DCN, A2M, CTSF, NSFL1C, CMA1, SCARF2, OAS1, APOD, RSPO3, PDGFRB, NRXN1, KRAS, PRSS2, IFNA7, CTSC, GZMH, PTPN6, FGFR1, ANK2, PPIB, KIT, HCK, GCG, DYNLRB1, AHSG, RPS3, TYK2, HSPA8, GFRA1, CRELD1, EPO, CXCL10, FAM3D, TYRO3, UNC5C, IFNA10, SRC, EIF5A, HK1, IL13RA1, PON1, C5, LRIG3, OSM, MIA, FLT3, FTCD, SKP1, RTN4R, PPIA, CADM1, HIPK3, SCT, ULBP2, AKT2, THBS1, PDXK, SET, ANG, LGMN, GPI, IL33R, TGFBI, FGF23, TPO, NGF, SEZ6L2, CAT, FCN2, FUT5, IL25, BOC, ENO1, MMP9, RET, AURKA, COTL1, EPHA10, MET, CCL3L1, IL17B, CCL2, CA2, ENO2, IL5, PRSS22, LRP1B, BIRC3, CA9, MAP2K4, RASA1, CPE, CYP3A4, ANXA2, WIF1, BMPR1A, SERPINA1, CFC1, KPNA2, TLR4, DLL4, CCL24, SLPI, FN1, SLAMF7, BGLAP, TNFSF18, VTA1, ISLR2, FCGR3B, IGF1, MAPK13, GDF5, PES1, CHST6, LYN, ARSA, ICAM3, MAPK14, IL10, IL17RD, PDE4D, CHEK2, DCTN2, AFP, ANGPT4, GDNF, CSF1, MDK, FGG, CD244, IFNL1, NUDCD3, UBE2I, SPARCL1, YWHAB, NRG1, TNFRSF19, LTBP4, CD83, CRK, TNFSF8, SGTA, WFIKKN1, CASP10, RPS6KA3, ERBB4, BIRC7, CDC42BPB, LILRB1, SERPING1, S100A6, APOM, TNFRSF10D, VEGFC, IDUA, AIMP1, GPC5, TFF3, CNDP2, LGALS4, TNFRSF1B, CCL16, NTF4, MPL, LUM, VAV1, PECAM1, KIF23, EIF4A3, PPP3R1, ECM1, ICAM1, CAMK2D, GDF9, TPI1, MAPKAPK2, PDXP, GZMB, OLFM4, TNFRSF4, EEF1B2, AREG, HEMK2, CKM, TNF, FCGR2B, PPIF, OPCML, SIGLEC14, GNLY, THPO, RETN, NAAA, MBL2, CD207, CFH, PRKCI, HMOX2, CST3, SPP1, RPS7, UNC5D, ADSL, CSF2, IL1RAPL2, SERPINA5, LGALS9, LGALS7, REG1A, PEX5, MMP3, FAM107B, CHEK1, RAC3, BMP6, PTPN1, LGALS2, BMP7, TNFRSF13B, NOTCH2, NRG4, RPS6KA5, C6, MAPKAPK5, IL20RA, FLRT2, FAM3B, C9, AMIGO2, CCL28, CD177, TYMS, AKR1A1, H2BC21, PSME1, IL22RA1, IL17D, ARID3A, KLK3, IL5RA, DKK3, CPNE1, TIMP3, JUN, OMD, SBDS, IFNG, SPOCK1, GRN, LYVE1, KLK6, CDH15, IL4R, MAP2K3, BMPR2, PRDX1, EDA2R, PLA2G7, MMP17, IL19, CTLA4, CCL5, ARTN, ADCYAP1, COL23A1, SMAD2, SIGLEC9, TXNDC12, FGFR4, NRXN3, C1R, ULBP3, PRSS3, NPPA, MMP12, FGF5, FCN3, H2AZ1, DSC2, ZNRF3, CHGA, VWF, PIK3CG, CD4, CFD, SCGB2A1, NRCAM, B2M, TPM1, SERPINE1, CD48, ASGR1, GOT1, BPI, POR, PTK2, CXCL9, PRLR, GNS, MMP2, HNRNPA2B1, NBL1, MEPE, SIRT2, KEAP1, HP, ING1, WNK3, NID2, CNTFR, CAMK1, MICA, TG, BCL6, PTPN11, ACVRL1, CCL13, SERPINE2, IL17RB, BTC, MST1, APOL1, EHMT2, SPTAN1, GAS1, ICOS, KLRF1, PTHLH, KRT18, CCN2, MAPKAPK3, FAS, HAAO, GPC6, EIF4H, IGFBP4, IFNA2, IL12RB1, HMGCR, ATP5PO, F5, SERPINA10, KLK13, SERPINF2, CNDP1, HK2, MMEL1, TNFRSF1A, NTRK1, CXCL8, H1-2, PDCD1LG2, ENPP7, CD93, ELANE, HGFAC, CRLF2, CD59, MIF, CXCL12, GDF15, NAMPT, PDGFA, HNRNPK, TFPI, XPNPEP1, H3C1, CSRP3, ACAN, FGF20, APCS, DDX19B, TSLP, TNFSF9, PDGFB, CA4, CA1, CFI, STK16, CCL1, CKB, SCARF1, EIF4EBP2, FLRT1, ANGPT2, BDNF, SECTM1, IL1R2, NLGN4X, SIRPA, EFEMP1, ICAM2, PRKCG, CXCL13, CFL1, IGF2R, BST1, MPO, STAT3, CADM3, GHRL, PSMA6, GSTA3, CTSG, COL8A1, CSNK2A1, NOG, CCNB1, LAG3, CNTN5, VCAM1, FAP, RPS3A, NCAM1, SNRPF, TNFRSF21, C2, MFGE8, CA7, ALCAM, REG4, RNF43, DCTPP1, CTSA, SYNCRIP, HSPD1, STX1A, IFNB1, SST, LBP, IL27RA, GDI2, FASLG, TLR2, HSD17B10, FGF10, NANOG, CEBPB, PGF, FGR, AGRP, OLR1, VSIR, PRKCA, F7, ICOSLG, PGM1, MDH1, BMX

Column: 41467_2025_62101_MOESM6_ESM.xlsx-Figure_4e-Complement
Genes (68): KLK4, SERPINF1, CFP, FCN1, MBL2, C1QBP, MRC2, C9, C6, CD59, SERPINF2, GP1BA, F7, PF4, KLK11, KLK5, SERPINA10, C4A, KLK13, CRP, CFHR5, MASP1, KLK8, C7, SERPINA3, CD55, CD209, FGG, FCN2, TF, CFB, KNG1, CD177, SERPINA5, MRC1, PLG, SERPINE2, TFPI, SERPINE1, AGT, CD93, KLK6, CALR, SERPING1, CFI, SERPINC1, CFD, A2M, SERPIND1, PROC, KLK14, KLKB1, C5, PRTN3, KLK12, C2, CLU, CLEC4M, CPB2, C3, SERPINA4, KLK7, CFH, COLEC12, SIGLEC7, SERPINA7, VTN, SERPINA1

Column: 41467_2025_62101_MOESM6_ESM.xlsx-Figure_6b-Unnamed_0; 41467_2025_62101_MOESM6_ESM.xlsx-Figure_6c-Unnamed_0; 41467_2025_62101_MOESM6_ESM.xlsx-Figure_6d-Unnamed_0
Genes (5): CFH, C2, C6, C7, C5
